Paper: PMC10296130
Gene lists read by software from the paper's tables and supplementary files (Rummagene). Names were converted to human gene symbols, whatever the organism studied; row order is not kept.

Column: biomolecules-13-00984.pdf-0-Target
Genes (5): DNMT1, EZH2, HDAC9, IDH1, IDH2

Column: biomolecules-13-00984.pdf-1-Subunit
Genes (29): ACTB, ACTL6A, ACTL6B, ARID1A, ARID1B, ARID2, BCL7A, BCL7B, BCL7C, BICRA, BICRAL, BRD7, BRD9, DPF1, DPF2, DPF3, PBRM1, PHF10, SMARCA2, SMARCA4, SMARCB1, SMARCC1, SMARCC2, SMARCD1, SMARCD2, SMARCD3, SMARCE1, SS18, SS18L1

Column: biomolecules-13-00984.pdf-1-Alias
Genes (23): ACTL6A, ARID1B, ARID2, BCL7A, BCL7B, BCL7C, BICRA, BRD7, BRD9, DPF3, PBRM1, PHF10, SMARCA2, SMARCA4, SMARCB1, SMARCC1, SMARCC2, SMARCD1, SMARCD2, SMARCD3, SMARCE1, SS18, SS18L1
